Source: Rummagene, which extracts columns of genes from supplementary tables. Genes are given as human symbols even where the study used another organism, and not in the table's order.

Genes (20): SNRNP27, MCM3, NDC80, RAN, OAT, BCKDHB, RPN2, U2AF1, HM13, CENPA, TRAF3IP2, MT-ATP6, RAB18, PSMD3, UQCRH, H2BC21, LCMT2, PABPC1, PSMC1, PSMD14
Column: elife-33105-supp2.xlsx-e_Pf_cell-cycle_independent-Gene_name
Caption: genes (Trapnell et al., 2014) for each species (Figure 4C, Figure 4—figure supplement 1, **Supplementary file 2**)  Genes identified as variable in asexual stage parasites(a) Clusters of P. berghei genes in pseudotime. (b) GO term enrichment for clusters of P. berghei genes in pseudotime. GO class: bp = biological process, mf = molecular function, cc = cellular component. (c) Clusters of P. falciparum genes in pseudotime. (d) GO term enrichment for clusters of P. falciparum genes in pseudotime. (e) P. falciparum genes identified as variant independently of the cell cycle. Cell cycle variance is the proportion of the variance for that gene associated with the first two latent variables and therefore the cell cycle. Technical variance is the proportion of variance for that gene attributed technical noise. Biological variance is the variance left over and attributable to cell-cycle-independent variation. (f) GO term enrichment for P. falciparum cell-cycle-independent genes. (g) P. berghei genes identified as variant independently of the cell cycle

Genes (34): PSMC2, GAPDH, CYP19A1, RACK1, POLR2B, MCM4, SNRNP27, POLR2E, CCT4, COX11, RPL17, UCHL3, UBE2N, U2AF1, TCP1, SDHA, RFC4, SNRPD3, PGM1, ROM1, GTF2H3, OAT, ZDHHC9, HDAC1, RTCB, ARF1, BCKDHA, RPS27, SEC24A, POLR2G, PDX1, MCM2, DKC1, CCL4
Column: elife-33105-supp3.xlsx-a_Pb_female_variable-Gene_name
Caption: expressed genes in the sexual stages, suggesting an intrinsic variability across the life cycle (**Supplementary file 3E**)  Highly variable genes and enriched functions in P. berghei and P. falciparum gametocytes.(a) Genes identified as variable in P. berghei female gametocytes. The p and q values were calculated using M3Drop. (b) GO term enrichment amongst gene from (a). (c) Genes identified as variable in P. berghei male gametocytes. (d) GO term enrichment amongst gene from (c). (e) Genes identified as variable in P. falciparum female gametocytes. (f) GO term enrichment amongst gene from (e)

Paper: PMC5871331
